Source: Rummagene, which extracts columns of genes from supplementary tables. Genes are given as human symbols even where the study used another organism, and not in the table's order.

Genes (6): CD180, CSPG4, EPHB6, LGALS3BP, MS4A6A, SLC7A11
Column: atm-13-06-85-supplementary.pdf-11-Group_7

Paper: PMC12771041
